Paper: PMC3242608
Source: Rummagene, which extracts columns of genes from supplementary tables. Genes are given as human symbols even where the study used another organism, and not in the table's order.

Column: bjc2011451a.pdf-0-TYRP1
Genes (6): PMEL OCA2 DCT TYR MITF S100B
